Paper: PMC12051277 (part 1 of 7)
Source: Rummagene, which extracts columns of genes from supplementary tables. Genes are given as human symbols even where the study used another organism, and not in the table's order.

Column: 12943_2025_2320_MOESM2_ESM.xlsx-S1_02_Venn_Diagram_ctrl-Unnamed_17
Genes (311): SCGB2A1, ST14, MCRIP2, FMC1, SYP, R3HCC1, OGN, UGT8, PMS1, TCEA3, AAGAB, SCGB1D2, TMEM192, EPPK1, NUCKS1, BPIFA2, HMCES, CALML3, TREX2, FSAF1, CEACAM6, CMTM4, AP1M2, GGT1, SERPINB2, KLK10, ELAPOR1, AP1AR, SNCG, CHGB, MYH8, KLC3, KRT25, MRPL49, TOX3, GSDMA, CST5, GALT, ICOSLG, KRT34, EPCAM, MRPL57, C6orf132, FOLH1, BICRAL, TDG, ACYP1, NCR3LG1, IFT43, CRYAB, CTSV, LTBR, MYH4, DDX3Y, PDCD2L, OCLN, STMN3, MUC13, DESI1, C11orf52, KRT12, TGM1, SLAIN1, HNF1A, TP53I11, S100A7A, LSR, NPDC1, ACTMAP, SNAP91, NAPB, ARPP19, CROCC, ID1, MRPS18A, NFYA, CHGA, KRT15, ZNF26, SZRD1, PLA2G3, CPNE7, NDUFB4, UQCRB, SAP30, PNKD, HSPB8, LIN7A, ULK1, VIL1, HEXA, HMGN5, SCGB2A2, ZNF48, CEP170B, PGAM2, PRXL2A, MRPL50, SNAP25, FBXL15, MT-ND2, MSRB2, TMEM102, KRT33B, KLK7, CTAG2, MPC2, FXYD3, PHACTR2, CLN5, CTAG1A, SCGB1D1, ALDH1L2, IDH3G, GSTZ1, LENG9, ZZEF1, SCG3, MRPL54, CILP2, PRAF2, C2orf72, TADA2B, HMGCS2, CA6, FAM111B, EID1, NIT1, COL1A2, BLM, CST3, SUSD2, HIGD2A, GFER, ARNT, BLOC1S5, PACSIN1, ACP3, AR, ALDH6A1, TKTL2, OMD, SMIM15, DPP7, DHRS2, TM7SF2, MIX23, NDUFS5, FGD6, ZNF446, MIF4GD, CLIC3, ALPL, MB, ALDH1A1, CWC22, KCNJ10, SMPDL3B, FANCG, UROS, EBP, DMAC1, PINX1, TXN2, PSAPL1, JPH1, DUSP23, RPL22L1, PON1, ZKSCAN1, AMY1A, RPS4Y1, SLC35A4, SSX2, CDH1, VWA5B2, RNASE7, ATP6V0A1, KRT79, FAM222B, AKTIP, PRB4, MRPL40, SORBS1, PCDHGB5, ICAM5, OTUD5, EPHX2, SIL1, KRT31, SS18L1, C18orf32, RNF6, CPE, PRB1, MAGEA1, FHIT, CNTFR, PXMP2, GTF2A1, SUPT7L, COQ4, TUBB2B, CDH3, EMC6, FAM234A, UBN2, MINDY4, CRTC3, H1-5, CAPNS2, GPX4, SAMD1, ATP5ME, CENPV, GGT7, TRIM36, YBX2, NDRG2, TJP3, NDRG4, NPM2, KRT82, HSD17B8, MRPS12, NME3, ALKBH6, WFDC12, MRPL28, PTK2B, PIP, RNF20, MRPL23, LHPP, SERPINB13, IRS2, DST, NEO1, LGALSL, SCYL3, MANF, BDH2, PCDH1, CRELD2, NCCRP1, TMBIM6, C1orf122, INPP5B, NKX3-1, COA3, KHDRBS2, PRR36, KIAA0319L, SFT2D3, TPPP3, CXADR, ICA1, BNIP3L, TREX1, YOD1, CACNA2D1, TSPYL4, SLC4A2, UQCC6, SMPDL3A, PRRC2B, GCHFR, MAP7, WASF3, RELL1, LSM7, P3H4, ATP6V1F, SYNE2, ABL1, PTPRA, TNNT3, KRT84, LAD1, CTSF, NOTCH1, TP53INP2, NAPRT, DCP1B, CDT1, ARPIN, LOX, LCN2, IL36G, TGM5, MYOD1, PRH1, DHTKD1, FXN, NDUFA8, A2ML1, PRB2, RAB5C, EED, SOX13, ALOX12B, DMTN, CFC1, NPHP1, GAS2, DNM3, ZNF385A, FRRS1, KRT27, PPARD, ABRACL

Column: 12943_2025_2320_MOESM2_ESM.xlsx-S1_02_Venn_Diagram_ctrl-Unnamed_18
Genes (312): A2ML1, CDT1, INPP5B, SIL1, ARPIN, AAGAB, CFC1, RPL22L1, PRR36, SORBS1, R3HCC1, SLC4A2, AP1M2, FOLH1, MSRB2, PGAM2, OMD, SNCG, MINDY4, HSPB8, LSR, PCDHGB5, TP53INP2, CENPV, CST3, TXN2, C1orf122, FXYD3, SCYL3, CEP170B, CPNE7, MRPL28, AP1AR, SMPDL3B, SCGB2A1, NFYA, LCN2, PTPRA, C11orf52, WFDC12, HMCES, ZNF48, NDUFA8, NDUFS5, VWA5B2, PSAPL1, MB, TJP3, NPM2, GSDMA, SAP30, DESI1, TREX1, ELAPOR1, CLN5, NPDC1, CTAG1A, MRPL50, BICRAL, MRPL54, MIX23, CHGA, EMC6, EPPK1, IL36G, ID1, CWC22, OCLN, GGT1, NDRG2, WASF3, NEO1, CHGB, FBXL15, RNASE7, NUCKS1, ZKSCAN1, FRRS1, TGM1, PRB1, SMIM15, ATP5ME, ALDH1L2, ZNF26, TGM5, KRT31, CRYAB, EPHX2, SOX13, PMS1, RAB5C, TKTL2, ALDH1A1, CTAG2, EBP, TREX2, ALDH6A1, EID1, GCHFR, SZRD1, MAGEA1, SLC35A4, KRT82, TMBIM6, ZNF446, ALPL, ZZEF1, MRPS18A, AR, SCG3, UQCC6, GGT7, H1-5, FAM234A, CLIC3, LENG9, KHDRBS2, TNNT3, CALML3, FAM222B, CNTFR, OTUD5, DPP7, PNKD, CDH1, KLK10, DMTN, ICA1, KLC3, CPE, SNAP91, MIF4GD, CRTC3, KLK7, TPPP3, ULK1, SYP, MRPL40, TMEM192, SCGB1D2, KRT79, SLAIN1, HEXA, CILP2, MYOD1, UQCRB, ABL1, TUBB2B, SUPT7L, DHTKD1, ACYP1, GFER, GALT, MRPL49, FSAF1, GAS2, ATP6V0A1, HMGCS2, PINX1, NAPB, LHPP, PCDH1, TDG, TCEA3, TMEM102, RPS4Y1, MT-ND2, NCR3LG1, CMTM4, ICOSLG, SERPINB13, CACNA2D1, PPARD, SS18L1, AKTIP, SFT2D3, HMGN5, PRRC2B, FGD6, BNIP3L, DDX3Y, YOD1, ACTMAP, PIP, ARPP19, PTK2B, IFT43, DHRS2, COL1A2, BDH2, HNF1A, PRH1, LOX, UBN2, GOLGA8N, CROCC, NCCRP1, MANF, HSD17B8, BPIFA2, KRT27, ST14, HIGD2A, MPC2, DMAC1, P3H4, PRB2, KRT12, PXMP2, PRB4, SCGB1D1, KRT25, FAM111B, FMC1, UGT8, PDCD2L, SAMD1, KIAA0319L, ABRACL, MYH8, PRAF2, BLM, C6orf132, CAPNS2, TM7SF2, ICAM5, BLOC1S5, NAPRT, MYH4, NDUFB4, CRELD2, EPCAM, YBX2, LAD1, COA3, SERPINB2, DCP1B, NOTCH1, IDH3G, ACP3, KRT33B, TOX3, FXN, DUSP23, MRPL57, CDH3, SNAP25, IRS2, NKX3-1, DST, TP53I11, MRPS12, C18orf32, CEACAM6, PACSIN1, PHACTR2, GTF2A1, SMPDL3A, LSM7, NPHP1, CA6, SUSD2, COQ4, LTBR, ATP6V1F, MUC13, PRXL2A, S100A7A, GSTZ1, STMN3, KRT34, DNM3, C2orf72, SYNE2, KRT84, UROS, NDRG4, LGALSL, RNF20, ZNF385A, CTSF, TRIM36, ALKBH6, ALOX12B, LIN7A, NIT1, GPX4, MAP7, CXADR, CTSV, CST5, TSPYL4, VIL1, NME3, ARNT, EED, SCGB2A2, KRT15, OGN, MCRIP2, FHIT, MRPL23, PLA2G3, AMY1A, SSX2, RNF6, FANCG, JPH1, RELL1, TADA2B, KCNJ10, PON1

Column: 12943_2025_2320_MOESM2_ESM.xlsx-S1_02_Venn_Diagram_ctrl-Unnamed_25
Genes (2134): C2CD2, VRK2, IKBKG, SETX, BNIP3, GET1, USP4, ZKSCAN8, NFIX, PAM, ITIH3, PLCG1, CFAP410, HDAC2, ANKFY1, AP1S2, MAPK9, ZNF638, CLN6, SKI, ZMAT2, MOB2, PXK, MRPS26, CAMSAP2, OSBPL11, AGAP3, MCU, CAPN2, WDR37, INPP1, EML3, SKIC3, HOMER1, RGL2, PLCD3, BAP1, NDUFAF5, SYVN1, SPC25, RGPD5, AURKB, SPCS1, RFC5, CDC20, CEP192, AHCTF1, ITGA5, INPP5F, HMGN3, PDIA5, METTL14, DDX20, HARS2, AARSD1, TMEM38B, MEX3C, MPP1, TECPR1, TBK1, TRIM47, MARK2, PTPN2, LPCAT4, ACAD8, SAFB2, CUL2, SGPL1, NFIA, PXDN, ADH4, EMC3, ISOC2, GYS1, PDCL, LPXN, GUF1, BCKDK, IFT74, MED6, DCTN6, ACP6, TATDN1, NMNAT1, RILP, RNF146, PRUNE1, PIK3C3, APPL2, POLR2G, INTS3, CANT1, BUB1B, TTF2, POLR1F, EXOC2, NDUFAF1, ZNF469, SLC38A10, TBC1D24, FHL1, SUSD6, LUC7L2, SLC35B1, EXOSC8, CDS2, GTF3C4, PTOV1, ADAM8, YTHDC2, MXRA7, FKBP15, IFIT3, HDDC2, KIFAP3, CDKAL1, CDC50A, GDAP2, LRRC57, COG5, EHMT2, RAD18, PRKAG1, PPP4C, ATRN, PPP6C, AHCYL1, COL4A2, NMI, HSD17B7, POLR1A, TNIP2, BAZ1A, NRGN, PUSL1, DGKA, RTF2, SWAP70, RPS27L, RAB15, NDC1, ERCC4, MED12, HIGD1A, GPX1, SLC2A1, ELOVL5, DDX27, KIF13B, ERCC1, SELENOS, IKBKE, XXYLT1, WDR46, OXSM, MRE11, STYX, CSNK1D, MPHOSPH6, GC, TM9SF4, NHLRC2, FBXO22, GLE1, SLC1A4, TRIM56, EMC9, HELZ2, SIPA1L1, FHOD1, ZWILCH, SPINDOC, BOP1, THUMPD3, ICMT, PPM1H, ANTXR1, CAPS, DUSP12, DPF3, SERPINE2, KNTC1, MIOS, TMCC3, STK3, KDM2A, HSPA1L, BCL7A, CHEK1, RASSF8, NGEF, ABCD1, AHDC1, SAPCD2, APBB1, PAXBP1, METTL1, TANC2, STIM2, RAB33B, PPP1R21, NUP85, EP400, MYH10, CEP85, CPSF4, ACTR8, FOCAD, DOCK1, RAC2, WDFY1, ABCB10, SPATA20, ITCH, ZNF800, SEPSECS, RCC1L, STAP2, VPS13A, BUB1, TUBGCP3, AMZ2, FBXL18, DNAJC11, SREK1IP1, TSC2, GRK2, COG7, ACSF2, NOC3L, RAB28, EDEM3, GPRC5C, PREP, WDR26, TOPAZ1, TRAPPC8, PLIN2, VPS33B, POLR3B, ERCC3, TJP2, IFIT5, PDZD8, STK25, RHOT1, MTMR12, TBL3, MGST3, ATF6, SLTM, NRBP1, GRPEL2, ATG7, TPR, CEP44, TYSND1, DHX38, STRIP1, FERMT1, EHHADH, GRK6, RNF113A, INSIG2, KHDRBS3, PSME4, DTL, RAB34, NFATC2IP, DHX40, ARHGAP18, AJUBA, SLC12A4, ACSL1, DHX33, EXOC8, ERAP1, NOL6, RAB12, LYSMD3, RUFY2, GTF2H1, H1-4, NUB1, RPP40, NOL10, ZNF346, LMAN1, DNAH10, PRMT2IP, CTH, DHX37, SH2D4A, TRIM38, P4HA2, POLR3A, PARP14, SH3KBP1, PPM1F, MAGT1, KCTD3, HAUS7, TBC1D20, ETV4, MYCBP2, MIPEP, BRD8, MSTO1, MRPL48, HECTD3, BCAS3, TAF5, PTGR2, SHARPIN, POTEF, EIPR1, DOCK9, POLR2B, CPVL, EXOC4, PFKFB4, CERT1, RAB11FIP1, PGM2L1, AMMECR1, SHTN1, LCLAT1, OCRL, VAV2, SACK1H, DNAJC13, ZMYM4, LPCAT3, VWA8, MIB1, SEPTIN8, ACOT8, NCK1, CHAC2, MAN1A2, TIMM22, MOCS3, ACOT9, NEMP1, DCAF6, PIP5K1A, CPSF2, TTN, MTOR, ABCC1, STARD9, UBLCP1, RAB32, MFAP1, CHD4, SIM2, FKBPL, OAS3, STAT2, RHPN2, SMAD3, GPS2, GK, IQGAP3, CNTNAP1, GOPC, DNA2, SLC39A9, SLC39A14, NCK2, TRABD, PACS1, U2SURP, GNL2, SSRP1, HEATR5B, ARHGEF7, CWF19L1, PPP2R5A, TMEM70, LPCAT1, TP53I3, RASSF2, FGA, PHIP, TMA16, ENPP1, DCUN1D4, ALDH3A1, DDX41, BCL9, EARS2, IFT81, METTL13, NOL11, SELENOO, SIRAL1, RNF214, ATG2A, OBI1, ENY2, ZNF703, CERS2, ZMPSTE24, RAB5A, GSK3A, IBTK, KIAA1671, PDK2, ASF1A, SP100, BOLA2, DUS2, KIF1A, TASOR, KLHDC4, BLTP3A, AURKA, LLGL1, MRPS30, CEP170, WASHC5, PANK4, STXBP2, NAA16, TUBGCP6, UNK, LGALS3BP, KIN, CLPTM1L, ISG20L2, SMARCA1, UBR5, SLC25A40, PEX13, DIMT1, DEK, TEX10, NPC1, TRPC5, PRPF18, PFKFB3, CPSF1, METTL5, JAG1, SCLY, SOWAHC, BRD4, KATNAL1, SGSM3, MLF1, SNRNP70, CUX1, GCC1, RBM34, DVL2, RRM2B, UTP15, NECAP2, CNPY3, RALB, RPS6KA5, ACTR10, EPHA2, TTC19, WRNIP1, QPCTL, ITSN1, TRAM1, KCTD5, HNRNPLL, CDAN1, TRPM4, KDM3B, TPRG1L, PDP1, WDR81, LRRC20, COPG2, RPP30, PHKA1, UBL5, PHLPP1, EFNB2, INF2, ANAPC1, GPD2, PKLR, NOVA1, ATG9A, ALKBH3, OGFOD1, GNPAT, SASS6, ADA, QNG1, SPECC1, PLEKHA5, RAB2B, UBE3C, UMAD1, SH3BGRL, SULF2, HDAC6, MINDY3, LTN1, ERI1, THOC5, COL12A1, TRIM3, OSBPL9, WDR47, FNTB, PPM1B, SIRPA, PACC1, SIRT2, PALM, NUP160, ANKS1A, ORC3, AP3S2, LRRC8A, WDR43, MRPS15, UBXN4, VPS13C, PDSS2, ELL2, RTCA, DDX28, EPB41L1, CPSF3, BCR, USP3, SERPINE1, TNRC6A, WIPI2, USP40, ANPEP, RHBDD2, PCCA, RRP36, PPFIA3, DEF6, ANAPC10, CLTCL1, LMAN2L, SLC4A7, RNF14, RSBN1L, PTPN1, TRIM4, CHIA, ACSL4, HAUS5, TCIRG1, VPS45, OXR1, SYNGR1, AP5Z1, COMMD2, STARD7, ZC3H7A, MBD1, WDR3, PNPLA6, ELMO2, RRP15, CHML, RNF41, KIAA0586, HLTF, LAMC2, TIMM29, SLC27A4, PPP3CB, STK26, SLC75A1, BACH1, CD109, EEA1, ARL5B, CA13, NDUFV3, MAP9, PYCARD, COG1, XAB2, SCCPDH, EEF1AKMT2, FZD6, SCAF11, PALMD, NFXL1, RRP9, SPTLC2, FIP1L1, CCDC137, FUCA1, CUEDC1, NEFL, ABR, RUSC1, INPP4A, SASH1, LATS1, TRIT1, CEP76, GLYR1, THOC2, HLA-E, PROCR, RALGPS2, RCN3, ROCK1, POLD2, SLC38A2, MLKL, ZFYVE1, RPL35, DNAJC10, ATF2, POLR1C, KCTD10, E2F4, GAPVD1, PIK3R2, ITM2B, NUDT19, NEURL4, CNRIP1, USP13, ATG4C, TMEM161A, SPECC1L, DDX46, MCAM, PTDSS2, RPUSD4, GOLGA2, FRMD6, ITPR3, STIL, INTS7, TIMM17B, SLC23A3, IFI35, MAN1B1, CLGN, ENO3, SLX9, MAP3K7, ABHD5, NCEH1, PTK7, DNM1, ICAM1, MCCC1, GDAP1, TBL1X, RPF2, ZNG1A, NDUFA11, SMAD5, SEPTIN10, TRMT1L, PDK1, PREPL, SACS, POLA1, TRO, FADS2, SP6, PRR11, WDR75, OSBPL2, UTP4, SUMO3, SNTB2, RABGGTA, DHODH, CTIF, ATG13, TMEM165, TIMP2, CRNKL1, DYRK1A, ZFHX4, GRIPAP1, SPDL1, INCENP, FSTL1, SEPTIN6, HIRA, HSPA13, MAN2A1, AXL, FNDC3B, MACO1, KCTD2, AP5S1, NCAPD3, NISCH, SMAD2, GFM2, PRIMPOL, STEEP1, STXBP4, OSBPL1A, BAZ2A, NEGR1, RNF115, UBXN6, MED1, MORC2, PTPRS, MET, NCLN, TRIM21, LRP10, CACUL1, MTNAP1, PDCD11, PLEK2, ROCK2, SLC16A3, GABARAP, CPQ, GMPPA, SIPA1L3, ORC5, LSM1, MED26, DTNA, WASHC2A, TRIP12, PCLO, VAMP7, DPH5, CSTF1, ADGRF1, EXOSC1, TRAPPC12, CUL1, RAB29, NBN, PSMB9, PLEKHA3, YIPF4, ADNP, PAPSS2, PIP4P2, ANKRD28, UPP1, POLD3, SOX21, CIAO2B, RRN3, RBSN, SLC35F6, FABP4, PRKACB, LAMB1, PHF6, IL17RA, MBIP, TSEN15, BSN, DDHD1, KCTD12, CIAO3, NRAS, GRB10, QRSL1, PRPF39, MKRN2, ERBIN, TRAF2, SLC39A6, CTU2, LRP1, DDX31, ABCF3, C9, VPS53, COG6, RASA1, FCHSD2, EFR3A, PELO, PLOD2, NPEPL1, ATG4B, RASSF7, NF2, MAN1A1, LRCH3, SLC25A16, TAB2, FASTKD5, ODC1, CTHRC1, STK38L, COG8, JAK1, GAS2L1, ANKRD40, MTHFD1L, TICAM1, TGM2, NFS1, USP24, TP53BP2, FGG, PLIN4, ALDH1B1, UBE4A, ATP2C1, HS2ST1, ZBTB9, HOMER3, PLXNA1, AKT1, UBN1, GATA6, NCKIPSD, LNPEP, ABHD16A, PDLIM7, DCAF13, PCBP4, KDM4B, RBM25, EPM2AIP1, ABCF1, LARP7, PLA2G15, APLF, OGT, SEC14L2, PARL, MRPS24, MLH1, PTPN23, TUBAL3, MUL1, ZBTB11, ZFPL1, C1orf52, SLC25A32, CTNNAL1, COMMD7, MEAK7, NFKB2, SERPIND1, GZF1, CP, ITGB4, AAMDC, HELZ, ARL15, MYO1E, PRORP, SCRN2, DCBLD2, CAPN7, ASCC1, TMEM106B, FERMT2, MEN1, TAP1, SLC39A7, SNX7, CDC23, TBC1D9B, IRAK1, TUBB4A, DICER1, VPS52, ST3GAL4, COL6A3, IPO8, TEX2, FHL2, CORO7, SLC39A11, THG1L, LIX1L, REEP3, MRPS11, B4GALT5, GLB1, NHS, ACSF3, HLA-B, IGFBP3, TMF1, MTR, TBC1D22B, PDE4DIP, MAGED4, GTF2F1, SMURF2, R3HCC1L, RPS26, SHOC2, FBXO21, CHD1L, EMSY, POP4, SMC3, KRT75, RPL36A, WASF1, ERRFI1, UCKL1, TRMT1, AK5, NUDT12, SH3PXD2B, ANKRD13A, CSRP2, PISD, TRIM23, USP9X, CKAP2L, CCNF, KAT2A, DDX52, TRAPPC6B, BBX, FANCD2, AGPAT3, MNAT1, SIX4, HDAC3, OGFOD2, GNAI3, SMIM11, KIT, PI4KB, GNA11, LGMN, CLASP1, SAMD4A, RNF213, MMS19, ELP2, TTC33, ACSS2, BAZ1B, MSANTD2, DGAT1, RP2, RRAS2, ITGA3, GCFC2, WWP2, MOV10, OR1M1, PGM5, CCDC9, NGLY1, SLU7, LDLRAP1, RBM45, MED17, RAB5IF, GTF2E1, ADISSP, NEMF, RFX1, USP47, TNIP1, BLTP3B, B3GALT6, CDK6, PLTP, LXN, MRPL21, ITFG1, DHX36, OGA, ZNF92, FITM2, FAM91A1, PLCE1, TTC17, ATG101, POLR3H, DPP8, PPOX, LAMTOR4, RBPMS, DNAJC16, MTFR1L, PAAF1, RAB23, POSTN, EIF2B3, PHKB, HTRA2, CCNB2, WDR55, RBM15B, TRIP10, NOP53, HERC4, ANTXR2, KIF18B, MOB4, SMG1, R3HDM1, OTUD7B, BLOC1S1, FOSL2, SUPV3L1, NUDT2, ZCCHC24, TCEAL3, UPF3B, MED23, DTX3L, TEAD1, FIBP, MTA3, PPFIA1, BRAP, STAG2, MAP2K6, GTPBP6, GPAT3, MAP3K4, BAIAP2L1, NDFIP2, TIMM23, UBE2L6, BCKDHB, PIAS1, SLC12A2, E2F3, SLC25A44, CTU1, CEP43, VPS16, VANGL1, DDX51, DCTN4, CHAMP1, CCAR1, RABL2A, SCYL2, FYTTD1, TSLIG1, SEC13, IL1B, MTMR6, RBM4B, IL6ST, NRF1, RELN, WAPL, JAK3, NCOR1, CIT, SOAT1, MON2, PDLIM4, SBF1, SAMD9, EPB41L2, NEDD4, ZNF384, RIC8B, SRPK1, BICD2, STK4, GAK, TFE3, OSBPL3, PIK3R4, KRR1, WDR89, ATM, GSDME, KIFBP, GABPB1, CD55, EFL1, OBSL1, SLC38A1, LMO7, DMXL1, IFT22, CLIP2, CCDC86, COA1, SEH1L, KYAT3, RABEP2, LRBA, MRTFA, ARHGEF18, RPS6KA4, CYBC1, RUNDC1, ARAP1, WDR5, GRN, INTS9, RAF1, RBMS1, EMC1, ILRUN, COX11, MAP4K5, BCS1L, NT5E, RNF31, ERF, FKBP9, OPLAH, DENND4C, MGLL, ARIH1, KCNAB2, HEATR3, DAB2, NFKBIE, PHLDB2, SVIL, CPS1, DNAJC2, ASCC3, MAP2K4, ZFTRAF1, ZNF34, FYCO1, MAP3K5, INTS10, MND1, EXOC6B, TOP1, UCK1, CFL2, ZBTB7A, CLEC16A, OSBPL10, LSM12, HIP1, SUFU, MTMR2, UTRN, ARHGEF40, CAP2, PDPR, AKAP12, NAA40, HLCS, SPRYD3, DCAKD, IL18, ZMIZ1, KIF20A, SLC35B2, LIMS1, ZBTB21, ATP2B4, USP32, CLASP2, IRS1, WFS1, GPSM1, C3orf38, LAMB3, MSH3, HEATR6, CDCP1, ASMTL, CASP8, SETD3, WDR77, DHX16, YIPF5, GNPDA2, CCDC127, TCEA2, RUNX1, FIGNL1, CNBP, TLK2, NUDCD1, SNCAIP, MTM1, EIF3C, CMSS1, TELO2, SPG21, RBM28, RAPH1, CLP1, AGRN, KIAA2013, TNFRSF10B, CDH11, ORM1, CRBN, AKT2, MTERF3, TOM1L1, TRMT61A, MAD1L1, NOP14, SMPD1, TACO1, DPP9, RABGEF1, PECR, THOC3, CHD8, SNX18, CLCC1, MAPKAP1, NIPBL, RSF1, LTV1, WWP1, CDR2L, LLGL2, VIPAS39, PLEKHA2, PELP1, INTS2, C2orf69, POLR1E, BIRC6, UEVLD, APOBEC3C, MTCL1, MT-CO3, L2HGDH, UFSP2, DPH1, HACD3, RIOX2, FBXO45, KIRREL1, PDLIM2, SPAST, EXOC1, GALNT6, NAA80, DDX50, SLFN5, PTAR1, SEC24A, MGMT, ALG9, RECQL4, PLCB4, NCOA4, TBC1D8, GPC1, CD164, DDX49, KIF1B, ITPRID2, RPAP1, ARFGEF1, TMEM254, PDE4A, ARHGAP27, SLC7A6, SNX4, CERS5, CDC42BPB, TOP2A, BCL2L1, VPS26B, NADSYN1, ELAC2, GBX2, RABGAP1, NFKBIB, CARNMT1, EHBP1L1, NDUFAF7, METTL16, AGO2, TXNL4A, WDR48, NT5DC2, RFC1, RABGGTB, NTN4, NCR3, CERS6, DERL1, FNBP1, MMP14, FTL, PARVB, AAMP, THOC7, DNPEP, ECT2, TRIP4, LAS1L, PAPOLA, MBLAC1, PTTG2, ATP2B1, SMARCAL1, KDM1A, RSBN1, HAUS4, USP48, ULBP3, AIRIM, GAS2L3, HLA-A, FHL3, FBXO42, LMBRD2, KIF23, HMG20A, IPO11, MIB2, MAEA, SNX17, STK10, KEAP1, GOLGA3, NT5DC3, FAR2, PFKP, CCN1, NADK2, ARIH2, PSMF1, LRATD2, PTPRK, DHX57, PPP6R3, KNL1, SHROOM3, INTS14, PKNOX1, PNMA1, RRAS, HACL2, POLG2, MT-ATP6, EIF5B, SLC25A30, PSMG1, WDR70, GPAA1, DNAJC21, FCHSD1, HSD17B2, ARHGEF1, LDLR, SIN3A, ALG13, IBA57, PRKCD, CCDC22, PLAT, MKLN1, SH3RF1, WDR76, SEMA7A, CCDC9B, NUMBL, PTPN14, RECQL5, CLEC3B, EIF2B5, AMDHD2, MAPK8, NUFIP1, TNS3, PRXL2C, POLE2, VPS50, REPS2, TBC1D22A, SLC25A19, LGALS8, CCNH, FAU, FAM76A, RHOC, CDH2, QTRT2, RBM12B, TNFRSF21, ARHGAP5, MBLAC2, LRRC8E, SAV1, PLPP3, IFI16, MYO9B, ZNRF2, PNPLA4, AP3M1, RRAGA, PANK2, SLIT2, SON, CALCOCO2, GALK2, FOSL1, NEDD1, PLA2G7, FAM8A1, SPTLC1, NME7, DIS3, RNF149, DNAAF10, TOR1A, WDR33, TCAF1, BNIP2, RHOF, STXBP3, PARP12, EXOSC7, TBC1D23, TFB1M, LANCL2, RIOX1, GTF3C1, GNB1L, EFNB1, GUSB, TRMT2A, EPC1, LAMA5, SOD3, RRP7A, DKK1, CCNDBP1, CRYZL1, FRG1, SCD5, RAB3GAP2, GSTM3, AIFM2, AKAP8L, NOL9, GTPBP10, FARS2, UBP1, SORBS3, SMG8, CHID1, TRMT13, ZNF318, PTPRF, GSK3B, CDKN2C, ZFP36L1, PIP4K2A, YME1L1, USP33, SLC33A1, LIPA, SPICE1, SLC29A1, GNL3L, MYH1, RAB22A, XIAP, QSOX2, BLOC1S3, SRGAP1, DLG5, CGAS, APBB2, AMACR, MT-ND5, UBE4B, TTK, NCDN, PCID2, GYG1, RABIF, ZMYM2, MTA1, RAB43, BMS1, VPS51, DPP4, ATG2B, ERCC2, PRKCA, DAPK3, HACD2, MB21D2, CDC25C, ARL6IP1, XRCC4, CRYL1, SMPD4, SMURF1, ARL2, SMC2, WNT5A, PLOD1, THRAP3, GNPDA1, PLEKHO2, SETMAR, AZI2, ENOPH1, ARFGEF2, STK32C, RAB3A, SRPK2, CMAS, PLAAT3, AKT1S1, NOPCHAP1, PRKAA1, SNX16, HRAS, TMEM167A, RPAP2, PPWD1, KANSL3, ZDHHC5, PRXL2B, DCAF7, PLG, CLIP1, POLR3F, RND3, HAUS3, DPH2, SDF2, RNF187, MORC3, PTK2, OPA3, PLK1, VPS13D, TUT1, MGST1, MTMR4, DDHD2, UBR1, CLOCK, BAG5, MECR, MARK3, CSNK2A2, OSBP2, LCMT1, TRAPPC10, TLN2, RPTOR, VPS18, TMEM237, RAMAC, RICTOR, SOX6, ARMC8, HCLS1, PDPK1, ARMC9, HTATIP2, UBTD2, ANGEL2, ANAPC7, CTBP2, MAPRE3, PARN, GLT8D1, MBOAT2, EML4, XPO4, VPS39, RIDA, NEDD4L, POLR3E, TANK, SPART, SAMHD1, QDPR, SHPK, HSD17B11, FBN2, EPDR1, IFT25, RAB3GAP1, EML6, WDR13, KATNA1, EXOC3, MAGED1, CDC37L1, UXT, SYNM, PALM2AKAP2, PLP2, NOC4L, SYNPO, FKBP14, RAB8B, SUCO, AGPS, NIBAN1, MAPKAPK3, CDC7, IFIT1, ZNF444, RC3H2, STK38, VAC14, HIBCH, GPRC5A, MTMR11, PSMG3, SORT1, TAF2, AK6, NUDT3, RSAD1, ASAP2, FBXW11, GLMN, GMDS, HDAC7, SPTBN2, HILPDA, DNAAF2, STEAP3, CD151, GMIP, PTPRB, NR2F2, CHM, ISCA1, BRCC3, MROH1, DSCC1, NCOR2, GSTCD, UBE2O, LCP1, CDKN3, NR2C2, DGCR6L, TFIP11, ARHGAP29, VARS2, SKP2, DHRS7B, ASB6, PTER, FUT8, CARM1, FAR1, GOLGB1, SYF2, POGK, MRPL20, MELK, RBM39, TGFB1I1, DDX42, SCFD2, CSNK1E, HERC2, RBIS, TBC1D15, MCOLN1, MUTYH, ESCO2, DDX54, TRIM58, MOSPD2, ENOSF1, FAM50B, CYB561D2, TBC1D10A, TASOR2, MBP, PANX1, SMC4, TYK2, NVL, MICAL2, HACL1, C1orf35, CHST7, POLR2H, FBXO30, TMEM123, HOXB13, PLCL2, ABLIM3, HYCC2, CENPQ, STT3B, TTC27, SCRN3, ARMCX3, TFAP4, POLA2, COG3, USP16, LYAR, AKAP10, NRP1, HYCC1, MCAT, GPR180, POFUT2, TSEN2, NMT2, ARMH3, CASP2, SLMAP, C6orf120, KANSL2, RBM33, NDUFAF2, TOP3A, KIF14, DOCK7, TCP11L1, EDIL3, CCM2, CNOT7, ARHGEF11, HDGFL2, HBD, KRI1, SEMA4B, NEXN, SLC25A12, UBL3, CDH24, TAB1, PITPNC1, ANKMY2, IFIT2, XYLB, VPS8, SPIRE1, WASHC4, SMAD4, NAA30, IMP3, URI1, CENATAC, YAE1, AMOTL2, WARS2, TRAPPC2L, PKN1, PODXL, RUFY1, MICALL2, SURF6, CDC42EP4, NFAT5, THOC6, PPP4R1, SLC30A7, MAP3K20, TMEM167B, PPP2R3A, PTCD1, EXOSC2, MED25, JMJD1C, MISP, RPF1, CCNK, CEP41, ABHD6, CC2D1B, BTBD10, AGTPBP1, CMTM6, UXS1, ARHGAP17, AP3D1, GALM, PM20D2, CNOT3, TBC1D13, PIK3C2A, NAV1, MAP7D1, INTS11, BIRC2, GTF3C3, RIPK2, PEX1, KLKB1, C2CD5, VEZT, CRYBG3, RAP2C, CMIP, ASAP1, UIMC1, PARG, NDUFB9, PDCD2, THNSL1, PARP4, AP2A2, N4BP1, ZGPAT, SEC62, TAOK3, STXBP1, RAP2A, TENT4B, JUND, TMEM11, OIP5, KIF3B, INTS6, SF3B6, CD47, OSTC, TRMT61B, ASCC2, RNF40, MSH6, TGFB2, CYP2U1, ZC3HC1, QTRT1, RB1, FST, NFX1, MICOS13, PSMB10, RETSAT, ABCB7, POLRMT, GPN1, DOCK10, EPB41L3, DSTYK, NMRAL1, BCL10, CDC27, TTC28, HTRA1, HLA-C, TAP2, ZNFX1, MANEAL, HPS6, ITGA1, DCAF5, MAL2, EIF4E2, SPNS1, TUBGCP4, RXRB, ZNHIT6, MAP4K4, ERICH5, ALG1, IGSF8, PIAS3, CLDND1, METTL17, PALLD, NGRN, COL13A1, CAV1, ZCCHC3, GBA2, GULP1, PAK1IP1, S100A10, GALNT2, FAM120C, FAHD2A, FADS1, PLAU, HTT, RBCK1, TAX1BP1, PEX3, LRWD1, FASTKD4, CTPS2, THOP1, TBCD, TNFAIP8, MICU1, DDB2, TAF6L, PTPN6, ORC4, PPIL4, RRAGC, KLHL42, TRIO, OVCA2, WWTR1, VPS41, TUBGCP2, SHMT1, TBL2, NAGPA, MRPS10, DGKE, HAT1, TM9SF2, HAUS2, ARRB1, QSER1, ZHX1, SRBD1, SLCO4A1, MYO5A, VPS33A, PIGK, RSL24D1, DDX55, IREB2, ZYG11B, DIAPH2, LTBP1, MIS18A, FMR1, CYP27A1, GDE1, L3HYPDH, RFX5, MPP3, MALT1, CIP2A, NLN, RAB11FIP5, DAP, RAI14, COG4, VKORC1, WDR7, RBPJ, CCDC93, ALG8, PRKCI, CHMP7, SNX8, ECD, TMTC3, ZNF217, SIAE, UBR2, NFKB1, UTP20, SYMPK, UBTF, ANXA3, TBC1D17, OPA1, KANK2, APP, EPG5, RAD50, UTP3, ATP13A1, TPBG, WDR45B, RPL7L1, MGAT2, FLCN, EHBP1, WDR4, CRABP2, EPN2, CASP4, NDUFAF3, GNE, ZC3H7B, NSD2, SNTB1, WDR91, RINT1, SYNJ2, SCAF4, WDR6, LACTB, RCOR1, MTRR, ARHGEF2, SMYD5, KPNA1, INTS1, PHF8, MPRIP, ISG20, GTF3C5, BIN1, DDX47, ZC3H8, BCAR3, PHF23, RBM15, OGFOD3, DDX59, POLR3C, DCTD, IFRD2, PALS1, NOTCH2, HMMR, RBM5, SLC19A1, PEX16, PIK3CA, ETS1, PPP1R12A, EXOC5, MCTS1, SMN1, ZFYVE16, PHKG2, SH3BP5L, CDC16, ROBO1, STX2, MAPRE2, MAP3K2, SMG7, FOXP1, MLST8, MAP1S, EXOG, SKIC2, TTLL12, DIS3L2, COMMD1, RAP1B, RNF123, TTI1, SDC4, PDXP, KIAA1217, NUP188, CORO1A, ERGIC2, ZNRD2, MID1, ITGA6, VPS11, CCDC85C, FXYD5, EEFSEC, SH3D19, PDS5B, NAA35, FGB, SLC30A9, DOCK5, FTSJ1, MAF1, USP25, STK17A, EMC10, IQSEC1, UBE2E3, UTP6, LRRC8C, CYRIA, ADAM19, PLA2G4A, ZNF143, MAP4K3, PMM1, SLC35E1, ERMP1, MFN1, ENTPD6, ITSN2, RIN1, MRC2, CDK7, OSGEP, PSMB8, MYD88, NBAS, SH3BP4, KLF10, ATG16L1, NLE1, PHYH, PTPRC, ERAL1, ABCD3, FOXA2, TMEM41A, TRMT6, TSPYL5, NF1, TMEM201, P3H1, PSEN1, LSM11, ACAA2, SOX15, EXD2, TOE1, SRCIN1, THEM6, PRPS1, SRR, LRSAM1, TOR1B, GBF1, PCYT1A, BABAM2, GALNT3, EIF3A, SPAG1, KIF2C
